Paper: PMC7245667
Gene lists read by software from the paper's tables and supplementary files (Rummagene). Names were converted to human gene symbols, whatever the organism studied; row order is not kept.

Column: JIR2020-9670360.nxml--Gene_name
Caption: samples exhibited a 260/280 ratio of ≈2.0. The primer sequences used are shown in **Table 1**  Primer sequences for quantitative real-time polymerase chain reactionMMP9MMP1MMP2TGF-β1SMAD3ACTA2TIMP1TIMP2IL-6IL-10IL-17ADAMTS-1GAPDH
Genes (12): ACTA2 ADAMTS1 GAPDH IL10 IL17A IL6 MMP1 MMP2 MMP9 SMAD3 TIMP1 TIMP2
